Source: Rummagene, which extracts columns of genes from supplementary tables. Genes are given as human symbols even where the study used another organism, and not in the table's order.

Genes (14): KIT, NCOA3, PTGS2, TFAP2C, CASP3, SLC67A1, KDM1A, CXCL12, SLC1A5, NUCKS1, PXN, BMP7, TGFA, AKT2
Column: fcell-12-1427724.nxml-TABLE_1-Downstream_targets

Paper: PMC11377224
